Paper: PMC7118829
Gene lists read by software from the paper's tables and supplementary files (Rummagene). Names were converted to human gene symbols, whatever the organism studied; row order is not kept.

Column: 12920_2020_682_MOESM2_ESM.csv--Parameter; 12920_2020_682_MOESM2_ESM.csv--Label
Caption: family member promotes or inhibits tumourigenesis in which cancer type, the primary tumours from **2**  Additional file 2: This is an MS Excel file containing the SEMA3 gene expression and drug sensitivity score derived from NCI60 cell line study
Genes (7): SEMA3D, SEMA3C, SEMA3F, SEMA3E, SEMA3A, SEMA3B, SEMA3G

Column: 12920_2020_682_MOESM1_ESM.csv--immune_type
Caption: data supporting the conclusions of this article are included within the article (Additional files **1**)  Additional file 1: This is an MS Excel file containing the compiled TCGA data used for this study
Genes (5): C2, C4A, C5, C6, C3
